Gene lists read by software from the paper's tables and supplementary files (Rummagene). Names were converted to human gene symbols, whatever the organism studied; row order is not kept.

Genes (40): CLIC6, FERMT1, IL1B, CFAP221, HECW1, GDF15, EPB41L4A, HSD17B14, TYMS, LTBP2, PDGFA, IL1RN, STMN2, TGFB2, BAX, CCN2, ITGBL1, CCL2, IL6, COL1A1, PHLDA3, DTNA, SCTR, ANKRD29, PLPP4, TNF, CCL20, IL32, RGS4, ATF3, COL3A1, DDIT3, THY1, APAF1, COL1A2, DUSP8, AKR1B10, ACTA2, OCA2, TNFRSF12A
Column: 41467_2023_42785_MOESM13_ESM.xlsx-Fig_8-Fig_8b
Caption: Source Data

Genes (13): FERMT1, THY1, PDGFA, ZWINT, TNFRSF12A, DNASE2B, AKR1B10, COL1A1, WNT4, CLIC6, LTBP2, EPB41L4A, COL1A2
Column: 41467_2023_42785_MOESM13_ESM.xlsx-Supp_Fig_1-Fig_s1i
Caption: Source Data

Genes (214): ADORA1, GGT6, TRIM59, PDZK1IP1, FHL2, GLS, PRKAA2, MOXD1, DPT, SEMA3C, COL16A1, DKK3, TMEM132A, NTRK2, CPXM1, ITGA3, PCSK5, SOD3, HSPB8, FCGBP, TOP2A, CLMP, COL15A1, HSPB6, ESRRG, CDCP1, ST14, PYROXD2, IGDCC4, PTPN14, COL4A5, EPB41L1, SLC6A8, CLIC6, EGFLAM, SLCO2A1, PDGFA, SPINT2, OSBPL3, SMARCD3, EPB41L4A, DPYSL3, TSPAN8, ID4, ADAMTSL2, GPC3, COL5A1, MARCKS, MKI67, ANXA2, SOX4, WNT4, IGFALS, NEB, PODN, THBS2, DNASE2B, GOLM1, KCNAB2, PKP3, COL4A4, PTTG1, GRAMD1B, DERL3, COL3A1, C7, LAMC3, F3, AKR1B10, SPRN, ESRP1, GCNT4, RGS5, FERMT1, MST1R, FRAS1, SVEP1, SULF2, HJURP, WNT10A, LGALS4, JAG1, CACNB3, LGALS3, SLC34A2, IDI1, LAMC2, SULF1, MKRN2OS, TPPP3, CD52, TMEM144, MCM10, DHRS9, ANXA8, PTK7, GSN, MGP, HBEGF, SMOC2, ELOVL7, MFAP4, PTGDS, PHLDA3, AQP4, CDT1, KCNN2, LUM, CIT, HELLS, CRISPLD2, MMP19, PZP, SPINT1, PDGFD, CRYAB, COL1A1, ANXA3, MMP2, BICC1, B3GNT3, ITGB8, MAP1A, FABP5, TLR5, PLAU, SYT1, CAPG, SLC52A3, SPP1, GLIS2, FBLN5, KRTCAP3, PALLD, EFEMP1, COL14A1, PMEPA1, CREB3L1, ADAMTS10, CDH6, TMC4, LTBP2, S100A6, EVC, COL1A2, DAGLA, THY1, EPCAM, PCLO, CLCF1, CDK1, WFDC2, ABCG1, THBS1, EVPL, SPECC1, LRP4, KRT7, RCAN2, FILIP1L, LRRC1, LCN2, HMGCR, LOXL4, SPSB1, MXRA8, CD34, ACE2, BCKDHA, PAQR5, FBLN1, VANGL2, ITGB6, THOP1, FLRT2, HKDC1, MARK1, INMT, ANXA13, CHAF1B, ANTXR1, LAMA2, GPSM2, PGAP4, SOX9, EHF, TNFRSF12A, ZWINT, AEBP1, HSPA2, ADAMTS15, LOXL1, EVC2, MAMDC2, IGFBP7, EMP1, CLIC5, GNMT, GPC4, ENPP2, PRR16, FMO1, FBN1, CCDC80, NEURL3, GPRC5A, PRR15L, CAPN6, RGS10, PAQR4, FUT2, GEM, COL4A3, TGFB2
Column: 41467_2023_42785_MOESM13_ESM.xlsx-Supp_Fig_1-Unnamed_35
Caption: Source Data

Genes (348): DAGLA, ELOVL7, ITGB8, CTSE, COL16A1, COL4A2, FRAS1, MMP2, CLEC1B, ADAMTS1, ESRP1, CAPG, MYOF, AKR1B10, B3GNT3, CTSK, ADAMTS10, FSTL1, TLR5, CD34, EGR1, ISLR, SULT1C2, PDZK1IP1, FILIP1L, COL14A1, NEB, ADORA1, PRR16, SLC34A2, TPM1, CIT, FAM107A, LAMA3, PTK7, GLIS3, MCAM, HSPB8, BICC1, CYP2E1, RFX4, GRAMD4, FLNA, ADTRP, TMEM119, FAM167A, WNT4, ACTA2, THBS1, FAM227A, LUM, INMT, PMEPA1, AKR1D1, AEBP1, KCNAB2, SPTB, CLIC5, TGFB2, EVPL, MGP, PLAGL1, PFKP, CCND2, ADAMTS9, CYGB, RHBDF1, IRAG1, TTC21A, CAV1, SPP1, MOXD1, FRZB, KCNN2, CRYAB, GJA1, ITGA3, KIRREL1, CDCP1, KCTD12, OSMR, LIPC, JAM3, KRT7, ZDHHC13, CFAP43, BAMBI, ACADS, COL4A1, PLAT, PALLD, MST1R, IER3, PTPN13, ENHO, PLAC8, ARHGEF25, ESRRG, ITGB6, HEPH, PYROXD2, DPYSL3, VIM, VANGL2, TGFB3, TMC4, COL4A3, THBS2, HSPA2, PAQR4, TNFRSF21, SULF2, GALNT15, SPSB1, CNTNAP1, PLAU, FHL2, OSBPL3, VEGFC, ADAMTS2, ADAMTSL2, PODN, CLCF1, NOTCH3, DCLK1, CCR2, TNFRSF12A, AVPR1A, PGAP4, GLIPR2, CACNB3, FBLN5, BCL2, SLC7A1, IGFALS, SLCO2A1, ANXA2, ADRA2B, ATF5, SLC6A8, STON1, GLS, HSPB6, HKDC1, LAMC3, SLC4A3, PDGFRA, SMARCD3, CLIC6, GRAMD1B, ABCC9, MTCL1, PNPLA3, CRIM1, GDF2, EPB41L4A, DCN, SEMA3E, CDC42EP3, PLEKHH1, FBLIM1, GABBR1, HEYL, DZIP1L, LDAF1, CKB, MFAP4, PDE1A, COL15A1, COL3A1, CRISPLD2, EFEMP1, PCLO, CDH6, PRKG1, DGAT2, NAAA, TM4SF1, MGAT3, GABBR2, KRT17, PCK2, MAMDC2, TRIM46, WNT7B, RCAN2, PLXNA3, LAMB1, PLP2, LOXL1, CHST15, RGS10, GEM, ZWINT, PTGDS, GGT6, COL4A4, GCNT4, ASNS, TUBA1A, SOX4, PLXNB3, IL17RE, MAP1A, PKP3, MICALL2, DBN1, MAP3K12, EDN1, SOX9, SYT1, CYBRD1, S100A6, ANXA1, TPPP3, SOD3, CLMP, NES, COL1A1, ASPG, PTPN14, SMOC2, SLC52A3, AQP4, GCK, EHF, LGALS4, SPINT1, CLDN7, PRSS23, FBLN2, YBX3, SLC44A3, IGDCC4, GPC3, OAT, EVC2, FBN1, ANTXR1, PRR15L, PDGFA, ADAMTS15, F3, WFDC2, PTPDC1, GLIS2, LHFPL6, SPECC1, LRRC1, COL5A1, PHLDA3, LBH, TMEM132A, PDGFD, SEMA5B, EGFLAM, EPCAM, PPP1R1B, IL17RB, S100A13, SYT7, SPARCL1, SOX17, LRRC32, CXCL14, CPZ, APLP1, WTIP, PAQR5, ANXA13, TMEM51, DLG3, TSPAN8, PRDM16, PODXL, SALL2, LOXL2, GOLM1, THOP1, CPXM1, PLEKHG2, GSN, RCAN3, MRC2, CD200, TFF2, IGFBP7, IGSF9, LGALS3, GPC4, EHD2, GNMT, ITPR3, PMP22, ARNT2, NTRK2, ST14, PCSK5, BDNF, MMP11, ACADSB, FRMD6, NPHP1, PRKAA2, LTBP2, ANXA3, FERMT1, FMOD, CCDC80, RELN, MOB3B, LCN2, PHLDB1, LAMA2, LOXL4, CD52, CHAF1B, DTX3, PRELP, DKK3, FLRT2, JAG1, DPT, SVEP1, MXRA8, MARCKS, PTH1R, THY1, MMP19, SEC14L4, AGPAT4, SULF1, MAML2, LAMC2, FOXJ1, NEURL3, SPINT2, COL1A2, ID4, CAPN6, PROM1, C7, ECM1, MFGE8, BTNL9, FBLN1, COL4A5, ENPP2
Column: 41467_2023_42785_MOESM13_ESM.xlsx-Supp_Fig_1-Unnamed_36
Caption: Source Data

Genes (141): MOXD1, LOXL1, PFKP, EFEMP1, MXRA8, F3, MGP, SOX9, DAGLA, JAG1, COL3A1, CIT, ST14, AKR1D1, RGS10, PDZK1IP1, VANGL2, CD34, GNMT, MICALL2, SLC6A8, PKP3, GSN, COL1A1, SOD3, CDH6, GLIS2, LGALS4, PTK7, PAQR5, LTBP2, KRT7, SPINT2, SPSB1, GRAMD1B, ACADSB, THY1, CCND1, COL4A3, CRISPLD2, MYOF, PLAT, DKK3, MRC2, GPC4, PTGIS, OSBPL3, PLAU, TBC1D30, ABCC9, PMEPA1, PDGFD, CCDC80, SPINT1, NTRK2, THBS2, LUM, MMP2, FERMT1, B3GNT3, IER3, PTGDS, NEURL3, FBLN5, WFDC2, SLCO2A1, DPT, AEBP1, IGFBP7, SMOC2, DCLK1, COL1A2, LRRC1, SLC52A3, INMT, PCSK5, EPCAM, CLIC6, ANXA2, FHL2, SYT1, HEPH, ADAMTS9, BICC1, ACAP1, ADAMTS10, BCHE, COL5A1, GOLM1, FOXJ1, IKBKE, LAMA3, PRR16, SOX4, KCNAB2, RELB, KCNN2, PTPN14, WNT4, COL4A4, DBN1, DPYSL3, OAT, HSPB8, S100A6, AKR1B10, FHOD1, TNFRSF12A, RHBDF1, COL15A1, LAMA2, SMARCD3, ELF3, COL4A2, COL16A1, PDGFA, LAIR1, RGS5, LOXL4, FBLIM1, CLCF1, MFAP4, SCNN1A, MICAL1, COL4A1, CNTNAP1, LGALS3, ITGB6, PHLDA3, DGAT2, C7, PODN, PZP, EPB41L4A, ISLR, BCL2, ESRP1, PODXL, ADAMTSL2, PAQR4, LAMC3
Column: 41467_2023_42785_MOESM13_ESM.xlsx-Supp_Fig_1-Unnamed_37
Caption: Source Data

Genes (341): KCNAB2, TBX2, LGALS3, ASNS, KCNN2, RORC, TTLL3, FMNL3, MMP2, VANGL2, PLEKHH1, AGPAT4, PLEKHG2, LRRK2, APLP1, BBOX1, DKK3, LAIR1, VEGFC, DLG3, NES, SLC6A8, EFEMP1, GABBR1, MEX3A, SYDE2, COL4A3, GCNT4, PCSK5, LRRC32, ID4, EDN1, MFAP4, ITGB8, TUSC3, ELF3, CPED1, RFX4, THBS2, GALNT15, SLCO3A1, EGFLAM, OSMR, PAQR5, PLP2, MFGE8, ACTA2, ARNT2, SALL2, CTSK, FBLN2, SPINT1, CD34, MICALL2, FRZB, CIT, PAQR4, SOX4, COL6A6, LOXL2, TGFB2, TMEM51, LAMC3, ADRA2B, TTPA, PLXNA3, ABCC1, HPGD, RAB11FIP5, IER3, TCTN2, TNFAIP2, DPYD, ISLR, PLAU, PDGFA, GDF2, ANXA3, ADAMTS9, CKB, BCL2, DGAT2, TGFB3, TFF2, DBN1, FBLN1, FHOD1, SOX17, RCAN3, MXRA8, PLAT, FHL2, COL3A1, SMARCD3, ITGA3, SMOC2, PHLDA3, RAB34, CYGB, SPTB, GBE1, EGR1, COL5A1, FOXJ1, BICC1, SPARCL1, CLCF1, GLS, SLC30A10, HDAC7, CLMP, IGFALS, ETNPPL, LGALS4, ARHGEF25, SULT1B1, MMP11, B3GNT3, ESRP1, INMT, LIMK2, ARHGAP27, ZDHHC13, MAP3K12, PTK7, FRMD6, WTIP, AVPR1A, CCND1, FMOD, PAIP2B, PTGIS, DCN, COL1A2, GRAMD1B, MGP, MICAL1, SPINT2, PHLDB1, L3MBTL3, FAM107A, SLC52A3, PDZK1IP1, PKP3, ITGB6, LOXL1, C7, DZIP1L, HKDC1, SYT1, RCAN2, SLC44A3, FBLIM1, WFDC2, OAT, GCK, AKR1B10, PDE9A, KRT17, CYP2E1, SLC4A3, HSPG2, FBN1, ATF5, ADAMTS5, S100A6, NEURL3, DPYSL3, TM4SF1, ISYNA1, RGS10, AGRN, PLXNB3, LIPC, FSTL1, ACAP1, GPC3, GMIP, LPCAT4, ADAMTS10, MAFF, DPT, GPR180, COL4A4, AKR1D1, LMAN1, HSPB8, QSOX1, PODXL, KCTD17, COL15A1, PMEPA1, CXCL14, OSBPL3, THRB, GOLM1, SLPI, NPHP1, IRAG1, KIRREL1, CLIC6, DTX3, TNFRSF12A, ACADSB, GLIS3, DMPK, IGDCC4, LUM, NOTCH3, LTBP2, LRRC1, FBLN5, DAGLA, ANXA1, CRISPLD2, CLEC1B, EPCAM, GPC4, TPM1, ACAD11, PDE1A, FAM227A, KRT7, MCAM, TNFRSF21, GEM, RHBDF1, NAAA, F13B, ADAMTS2, F3, SOD3, SCNN1A, PMP22, EHD2, ANXA2, TTYH3, PFKP, RELN, HEPH, GLIPR2, ADAMTSL2, ARAP3, YBX3, SVEP1, TPPP3, PODN, VIM, TMEM132A, BAMBI, CHAC2, BCHE, PRR15L, PTPN14, LTBP4, PRELP, ELOVL7, GLIS2, ABCC9, UNC5B, FAM81A, PTGDS, RELB, MTFR1, CNTNAP1, ATP2A3, ACSM5, TMC4, AEBP1, STING1, JAG1, CPZ, SPSB1, EVA1B, THBS1, ARHGEF17, CLDN7, MRC2, MYOF, PDGFRA, TBC1D30, PRSS23, CACNB3, FLNA, ADRA1A, TMSB10, MOB3B, LAMA3, S100A11, LOXL4, SLCO2A1, ADAM33, MAP1A, COL16A1, NTRK2, COL1A1, PALLD, IGFBP7, TRIM46, CAPN6, THY1, FLRT2, JAM3, AADAT, HSPB6, HDAC11, TUBA1A, EPB41L4A, ITPR3, CDH6, FERMT1, PROM1, CAT, GGT6, LDAF1, FILIP1L, DCLK1, COL4A1, FCHSD1, SLC75A1, PRR16, LAMC2, SPON2, COL4A2, CCDC80, IKBKE, MOXD1, PDGFD, LAMA2, ANKS6, MTCL1, CRYAB, HSPA2, PNPLA3, HEYL, ST14, GSN, SOX9, EFEMP2, IYD, ADAM19
Column: 41467_2023_42785_MOESM13_ESM.xlsx-Supp_Fig_1-Unnamed_38
Caption: Source Data

Genes (6): HSD17B4, ACADM, ABCD1, ACOX1, CPT1A, ACAA1
Column: 41467_2023_42785_MOESM13_ESM.xlsx-Supp_Fig_3-Fig_s3s
Caption: Source Data

Genes (7): PRKN, PINK1, ULK1, ATG3, ATG7, GABARAPL1, ATG5
Column: 41467_2023_42785_MOESM13_ESM.xlsx-Supp_Fig_4-Fig_s4d
Caption: Source Data

Paper: PMC10620240
